Gene lists read by software from the paper's tables and supplementary files (Rummagene). Names were converted to human gene symbols, whatever the organism studied; row order is not kept.

Genes (8): POLD2, POLD3, PCNA, REV1, MAD2L2, REV3L, RAD18, POLH
Column: v1.xml-Table_1-Protein_Subunit_Human

Paper: PMC6340752
